Paper: PMC4898443
Source: Rummagene, which extracts columns of genes from supplementary tables. Genes are given as human symbols even where the study used another organism, and not in the table's order.

Column: ebo-12-2016-133.nxml--GROUP
Caption: Hydrophobicity plot correlations between identities and positive matchesIFANCBFANCCFANCEFANCFFANCGFANCLFANCMFAAP20FAAP24FAAP100UBE2TIIFANCIIIIFANCJFANCNFANCOFANCPFANCQ/XPFFANCR/RAD51FANCS/BRCA1ERCC1FAN1
Genes (12): FAAP100 FAAP20 FAAP24 FANCB FANCC FANCE FANCF FANCG FANCI FANCL FANCM UBE2T

Column: ebo-12-2016-133.nxml--Group
Genes (18): BRIP1 ERCC1 FAAP100 FAAP20 FAAP24 FAN1 FANCB FANCC FANCE FANCF FANCG FANCI FANCL FANCM PALB2 RAD51C SLX4 UBE2T
